Paper: PMC10203466
Source: Rummagene, which extracts columns of genes from supplementary tables. Genes are given as human symbols even where the study used another organism, and not in the table's order.

Column: Table1.docx-0-Unnamed_0; fped-11-1163546.nxml--Urinary_biomarker
Caption: in urine using a commercially available 34-plex plate (ProcartaPlex, EPX340-12167-901, Thermo Fisher Scientific; see **Table 2**)  Univariate association between biomarkers and UTI in urine by decreasing accuracy (AUC)NGAL (ng/ml)LE (≥trace)WBC/mm3IL-1βCXCL1IL-8IL-6IL-1αCCL3IL-17ACCL4MCP-1IL-10IL-21GM-CSFTNF-αIL-5IL-15IL-27IL-12p70RANTESIL-2IL-4IL-9IP-10IL-31CXCL12IL-1RAIL-23IL-13IL-22EotaxinIL-7IFN-γIL-18TNF-βIFN-α
Genes (21): CCL2 CCL3 CCL4 CCL5 CXCL1 CXCL10 CXCL12 IL10 IL13 IL15 IL17A IL18 IL2 IL22 IL27 IL31 IL4 IL5 IL6 IL7 IL9
